Paper: PMC6546784 (part 2 of 2)
Source: Rummagene, which extracts columns of genes from supplementary tables. Genes are given as human symbols even where the study used another organism, and not in the table's order.

Column: 41467_2019_10248_MOESM5_ESM.xlsx-Supplementary_Data_2-Unnamed_7
Caption: Supplementary Data 2
Genes (778): AAR2, ABCA10, ABCA3, ABCA5, ABCB4, ABCB6, ABCB9, ABCC5, ABCG1, ABHD14A, ABHD14A-ACY1, ABHD14B, ACKR3, ACP2, ACSBG1, ACSS2, ACSS3, ACTG1, ACTN2, ACY1, ADAMTS17, ADAMTS7, ADAT1, ADCY3, ADD1, ADGRB1, ADGRB3, ADIPOQ, AGAP1, AGPAT3, AHRR, AIRE, AKAP6, ALDH1A3, ALDH2, ALDH7A1, ALDOB, ALG1, ALKBH3, ALPL, AMOTL2, AMPD3, ANAPC5, ANK2, ANKRD10, ANO9, AP2A2, APBB2, APC, APCDD1, APLF, APLP2, ARFGEF3, ARFIP1, ARHGAP25, ARHGEF17, ARID1B, ARID3C, ARLN, ARMS2, ASAP2, ASTE1, ASXL2, ATAD3B, ATP11A, ATP1B1, ATP5F1C, ATP6V0D2, ATXN1, B3GAT1, B4GALNT3, BAALC, BAMBI, BAP1, BARX1, BBS10, BBX, BIN3, BIRC6, BLZF1, BPI, BPIFB1, BRICD5, BRSK2, BTBD16, C10orf105, C11orf96, C12orf56, C1QTNF9B, C21orf58, C2CD2, C2orf68, CAB39L, CABP1, CACNA2D1, CALD1, CALM2, CALML4, CAMK1, CAMTA1, CAPN5, CARS2, CASP10, CBR4, CCDC122, CCDC138, CCDC144A, CCDC154, CCDC180, CCDC25, CCDC57, CCDC77, CCDC83, CCK, CCL19, CCL26, CCNB3, CCR9, CD177, CD1D, CD274, CD63, CD99L2, CDA, CDCP2, CDH1, CDH23, CDK2, CDK5R1, CDNF, CDS2, CDYL, CEBPD, CENPP, CEP19, CEP250, CEP41, CEP76, CFAP298, CFAP410, CFAP46, CFTR, CHKA, CHMP1B, CIBAR1, CKAP2L, CLCF1, CLCN5, CLN6, CLPTM1L, CMIP, CNOT7, CNTNAP3, COL14A1, COL16A1, COL18A1, COL22A1, COL23A1, COL26A1, COL6A6, COL9A3, COPB2, COPG2, COPS8, CPA1, CPSF2, CPXM2, CRELD1, CRTC3, CRYBA2, CSGALNACT1, CSMD1, CSNK2A1, CSTA, CSTPP1, CTSB, CUL4A, CYFIP2, CYP27A1, DCAF4L1, DCP2, DCTN4, DDX1, DDX60L, DENND3, DEPTOR, DGKZ, DGLUCY, DHRS3, DHRS7, DIABLO, DIP2A, DIPK2A, DKK3, DLG1, DMBT1, DMGDH, DMRTC1, DNAH1, DNAH6, DNAJC25, DNAJC25-GNG10, DNAJC28, DNASE1L2, DNMT3L, DPCD, DPP6, DRC11, DTNB, DTX2, DUS2, DUSP2, DYNC2I1, E4F1, ECE1, EDNRA, EEF2KMT, EHMT1, EIF4E1B, EIF4H, ELAPOR2, ELP2, EMC3, ENO1, ENOPH1, ENTPD4, EPAS1, EPHB2, EPS8, EPS8L2, ERC1, ERCC6L, ERMP1, EVI5L, EVL, F10, F7, FAIM, FAM167A, FAM178B, FAM81A, FARP1, FARS2, FBRSL1, FBXO48, FBXW4, FBXW7, FCHSD2, FDFT1, FER1L5, FES, FGF1, FGFR4, FHIP1A, FKBP1A, FLCN, FN3KRP, FNDC9, FOXN4, FRMD4B, FRMPD2, FSCN2, FTCD, FURIN, FYCO1, GABRB3, GAGE10, GALM, GALNT14, GALNT9, GALT, GAPVD1, GART, GAS6, GATD3, GCC2, GCSAML, GCSH, GDF5, GGN, GGT1, GGTLC1, GLDC, GLDN, GLI3, GLRA2, GLT1D1, GLT8D1, GMEB2, GNG13, GNPNAT1, GOPC, GP1BA, GPHN, GPHRA, GPM6B, GPR161, GPR18, GPT2, GPX3, GRAMD2B, GREB1L, GRIN3B, GRTP1, GTF2IRD1, GUCY2C, HCRTR1, HDAC8, HECTD4, HIF1A, HIP1R, HK3, HLCS, HMGB3, HNRNPA0, HNRNPD, HNRNPDL, HNRNPLL, HPF1, HS3ST6, HSPA14, HSPG2, HTRA1, HTT, ID3, IFIT2, IFIT3, IFITM3, IFITM5, IFT54, INHBB, INIP, INSL6, INSYN2A, INTS10, IQCF1, IQCH, IQGAP1, IQSEC3, IRAK2, ISL2, ISM2, ITFG1, JAKMIP3, JMJD1C, JPT1, KANK1, KANSL3, KCNK9, KCNMB3, KCTD18, KDM2B, KDM4C, KIF6, KIN, KISS1R, KLF14, KLF6, KLHL3, KLHL5, KLHL6, KMT5B, KRR1, L3MBTL1, LAMA5, LAMP1, LDHD, LETM1, LGALS8, LGALS9B, LGMN, LIAS, LIFR, LIMD1, LIMS1, LINS1, LIPA, LONRF2, LPL, LRCOL1, LRFN2, LRP12, LRRC14B, LRRK1, LSM14B, LTBP1, LY6D, LYAR, LYN, LYNX1, MAGIX, MAPK10, MAPKAP1, MCC, MCF2L, MCFD2, MCM3AP, MEST, MFN1, MICAL2, MIPEP, MISP, MMS19, MND1, MNDA, MORC3, MPPE1, MRPL22, MSANTD1, MTR, MTUS1, MVB12B, MX1, MX2, MXD3, MXD4, MYBL2, MYCN, MYL10, MYO15A, MYO1E, MYO7A, MZT2B, N4BP2L2, NAA20, NAPG, NAV2, NCBP2, NCBP2AS2, NCOR1, NDFIP2, NDST1, NDUFB9, NECTIN1, NEIL2, NEK1, NEK11, NEK3, NELFA, NELL1, NELL2, NETO2, NFKBIA, NFS1, NHEJ1, NLRX1, NME7, NMUR2, NOL8, NPAS3, NPS, NQO2, NR1H3, NRDE2, NRROS, NRXN3, NSD2, NT5M, NUDT4, NUP85, OGFOD2, OGFR, OLFM2, OMP, OPRD1, OR1S2, OR2AK2, OR2T12, OTOP2, P2RY6, PAK1, PANK4, PARG, PBOV1, PCBP4, PCID2, PCNT, PCSK6, PCYT1A, PDCD6, PDE10A, PDE4DIP, PDGFRL, PDS5B, PELP1, PFDN4, PFKL, PGAP4, PGBD5, PGGHG, PGP, PHAX, PHC2, PHF10, PHF11, PHF20, PHYKPL, PICALM, PIGX, PINK1, PIP4K2A, PJA2, PKD1L2, PKNOX1, PLBD2, PLCG2, PLCH2, PLCL1, PLD5, PMEL, POC1A, POLD4, POLL, POLN, POLR1A, POLR3C, POLRMT, POM121C, POU3F3, PPIL4, PPP1CB, PPP2R2C, PRAMEF1, PRAMEF25, PRDM16, PREX2, PRKAG3, PRKCE, PRKRIP1, PRMT2, PRR4, PRRT3, PRSS50, PSKH2, PSMC1, PSMD13, PSMD2, PSMD9, PSMG2, PSTPIP1, PTDSS2, PTPN13, PTPRO, PWP2, PXMP2, R3HDM4, RAB15, RAB17, RAB35, RAB40C, RABGAP1L, RAD54B, RALB, RALGAPA1, RASGRF2, RASL11A, RB1CC1, RBL1, RBM26, RBMX2, RBP1, RFC2, RFESD, RFLNA, RGPD8, RGS12, RGS6, RHBDD2, RHCE, RHOBTB3, RHOF, RILPL1, RIN2, RINL, RMDN2, RNF115, RNF141, RNF212, RNF4, ROMO1, RORA, RPL29, RPL6, RPL9, RPRD1B, RPS14, RPUSD4, RRM2, RRP1, S100B, SACM1L, SCAPER, SCARA3, SCARB1, SCARF2, SCNN1B, SCRT2, SEC24D, SEC31A, SELL, SERPINA3, SETD1B, SETD2, SETDB2, SFMBT1, SFMBT2, SFSWAP, SFT2D3, SGK1, SGO2, SH2B2, SH2D4A, SH3BP2, SHOC1, SHQ1, SIGMAR1, SIMC1, SIPA1L1, SIRAL1, SIRPB1, SIRT2, SLC12A7, SLC17A9, SLC29A3, SLC2A14, SLC4A7, SLC51A, SLC52A3, SLC6A11, SLC6A18, SLC6A20, SLC9B1, SLC9D1, SMARCAL1, SMPD3, SMPD4, SNCB, SNRNP48, SOD1, SORCS2, SORL1, SPATA9, SPATS2L, SPCS1, SPDYA, SPECC1, SPI1, SPIDR, SPINK4, SPIRE1, SPNS2, SPNS3, SPOCK1, SPON2, SPPL3, SPRED3, SRGAP1, SRGAP3, SRP54, SRSF7, ST3GAL5, ST6GAL1, ST8SIA1, STAB1, STAG1, STARD13, STPG1, STPG4, STRAP, STX18, STX1A, SUCLG1, SUSD1, SUV39H2, SYT14, TACC2, TAS2R10, TAS2R31, TAS2R7, TAS2R8, TATDN1, TATDN2, TBC1D1, TBC1D23, TBCA, TBK1, TBL1XR1, TCF7L1, TCP10L, TCTN2, TFRC, TGIF1, TGM6, THBS2, THEM6, THOC3, THUMPD3, TICAM2, TKT, TLX1, TM2D3, TMCO4, TMED2, TMEM131L, TMEM156, TMEM209, TMEM242, TMEM255B, TMEM268, TMEM273, TMEM97, TNFRSF14, TNFRSF19, TPCN1, TRAPPC10, TREML1, TRIM2, TRPM2, TSC2, TSGA13, TSNARE1, TSPAN3, TTC27, TTC3, TTC34, TTC6, TTC7A, TTC7B, TUBGCP5, TYW5, UBE2E1, UBE2E2, UGCG, UGGT2, UIMC1, ULK1, UNC5A, UNKL, UQCC4, URAD, USH1G, USP12, USP2, USP39, USP46, USP47, USP53, UTP18, VHL, VIPR2, VPS13D, VPS37A, WDFY4, WDR19, WDR59, WHRN, WNT6, WRNIP1, YEATS2, YTHDC2, ZBTB49, ZC3H12D, ZDHHC11B, ZFAND2B, ZFAT, ZFP37, ZFP90, ZFYVE28, ZNF121, ZNF138, ZNF343, ZNF346, ZNF385B, ZNF433, ZNF561, ZNF763, ZNRF1, ZP3

Column: 41467_2019_10248_MOESM5_ESM.xlsx-Supplementary_Data_2-Unnamed_8
Caption: Supplementary Data 2
Genes (810): AATF, ABCA2, ABCA3, ABCA4, ABCA7, ABHD16A, ABI1, ABLIM3, ABR, ACACA, ACAD10, ACOXL, ACSF3, ACTL8, ADAMTS16, ADAMTSL5, ADAP1, ADARB1, ADD1, ADRA2C, AFG3L2, AFMID, AGPAT3, AGPAT5, AGPS, AIRE, AK9, AKR1C1, AKR1C3, ALDH7A1, ALPI, AMDHD2, ANKRD18A, ANKRD18B, ANKRD29, ANKRD36, ANKRD36C, ANKRD37, ANKRD49, ANKRD63, ANKS1A, ANO7, ANOS1, AP2A2, APBB2, ARHGAP12, ARHGAP19, ARHGAP45, ARHGAP8, ARHGDIG, ARHGEF11, ARHGEF2, ARID3A, ARL2, ARL6, ARRDC1, ASL, ASPG, ASPNAT, ATG2B, ATG4B, ATP5F1A, ATP6V0C, ATP8B3, ATP9A, ATRAID, AVPR1B, AXIN1, BAG5, BAG6, BAIAP3, BAMBI, BANF1, BANP, BCAN, BCAR3, BDH1, BHLHE41, BMERB1, BMP6, BRAP, BRF1, BRSK2, C16orf95, C1QTNF8, C1QTNF9B, C2, C21orf58, CA5A, CAB39L, CACNA1H, CAD, CAPN1, CAPN5, CARS1, CASP6, CBFA2T3, CBLN4, CCDC112, CCDC125, CCDC144A, CCDC166, CCDC33, CCDC57, CCDC73, CCDC85B, CCN2, CCN5, CCNF, CD151, CD55, CD8B2, CDC27, CDCA5, CDKN2AIP, CDO1, CDT1, CELF3, CENPF, CEP192, CEP57, CERT1, CFAP61, CFL1, CHID1, CHLSN, CHRNA7, CINP, CKB, CLCN7, CLDN4, CLDN6, CLDN9, CLIP2, CLNS1A, CLUL1, CNNM3, CNOT6, CNTNAP3, COA8, COL11A1, COL17A1, COL18A1, COL6A2, COMTD1, COPS9, COX18, CPNE1, CPZ, CRACR2B, CRAMP1, CRK, CSK, CSMD1, CST3, CST6, CTAGE9, CTC1, CTSW, CXCL1, CYP11B1, CYP2W1, CYP4Z1, CYSRT1, D2HGDH, DARS1, DBH, DDX39B, DECR1, DECR2, DEFB105B, DEFB106B, DFFB, DGCR2, DHX16, DIAPH1, DIP2A, DIPK1B, DLG1, DLGAP2, DNAAF11, DNAAF19, DNAH17, DNAJC14, DNER, DNMT3L, DOCK10, DOK7, DPH7, DPY19L2, DPYS, DPYSL5, DRC1, DSE, DTL, DUOX1, DUOXA1, DUSP22, DUSP29, DZANK1, EBF2, EDF1, EEF1A1, EFEMP2, EFTUD2, EIF1AD, EIF2AK4, EIF2D, ENC1, ENTREP2, EP400, EPC2, EPG5, ERICH1, ESS2, EXD3, EXOC3L4, EXOC5, EXOSC10, FADD, FAHD2B, FAM187A, FAM193A, FAM20C, FAM234A, FAM76B, FAM9B, FANCA, FARP2, FASTKD2, FAU, FBLN1, FBLN2, FBLN5, FBXL16, FBXL7, FBXO25, FBXO31, FCRL3, FER1L6, FGD5, FGF12, FGF19, FGF3, FGFR4, FIBP, FIG4, FJX1, FKBP9, FLYWCH1, FOLR3, FOXC2, FOXF2, FOXG1, FOXJ1, FOXL1, FRMD4B, FTCD, GAB2, GAK, GAL3ST2, GAL3ST3, GALNT9, GALNTL5, GAN, GARIN4, GATA2, GCGR, GFAP, GFPT2, GGACT, GJA1, GK5, GML, GNPTAB, GNPTG, GNRH1, GOLGA8J, GON4L, GP1BA, GPC1, GPR15LG, GPR78, GPR83, GRAMD2B, GREP1, GRIK4, GRIN1, GSC2, GSDMD, GSTK1, GTF2H2C, GTF2I, GTF2IRD2, GTPBP4, HAUS1, HBA1, HBA2, HBM, HBQ1, HBZ, HDLBP, HEATR4, HEXB, HGH1, HHLA1, HIGD2A, HK1, HK3, HNRNPA0, HRAS, HSPA1B, HSPA9, HTT, IFT70A, IL19, IL32, IL4R, IL6R, ILRUN, IMPA2, INF2, ING2, ING5, INSRR, INTS4, INTS7, IQCJ-SCHIP1, IRS2, IRX4, ISG20L2, ITFG1, ITGA4, ITGAV, ITPR2, IWS1, JAG2, JAM2, JRK, KAT5, KBTBD12, KBTBD2, KCNN2, KCNQ1, KCTD5, KDM4B, KDSR, KEL, KIF1A, KIF5C, KIF6, KLC1, KLHDC4, KLHL27, KLHL3, KMT2C, KREMEN2, KRTAP10-10, KRTAP10-5, LAPTM4A, LAT2, LCE1C, LCOR, LCP2, LDLRAD4, LITAF, LMF1, LMNA, LMNTD2, LOXHD1, LRCH3, LRP2BP, LRP8, LRRC26, LRRC27, LRRC56, LRRC71, LRRFIP1, LRTOMT, LSS, LST1, LTA, LTB, LTO1, LUC7L, LYAR, LYSMD4, MAB21L4, MAFA, MAMDC4, MAML2, MAN1B1, MAP1LC3B, MAP4K3, MAPK15, MAPK4, MAPKAPK5, MAPRE3, MARCHF10, MARF1, MASTL, MATN3, MC5R, MCF2L, MCHR1, MCM3AP, MCPH1, MCU, MCUB, MED13, MEF2A, MEFV, METTL25B, METTL2A, MFAP3L, MGAT4B, MICU1, MLIP, MLPH, MMP25, MRNIP, MROH1, MROH6, MRPL24, MRPL28, MRPL41, MRPL45, MRPL49, MRPL9, MRPS10, MTA3, MTCL1, MTHFSD, MTMR2, MTMR9, MUC8, MUS81, MVD, MYO7A, MYOM2, MYOZ3, NAALADL1, NAPRT, NARF, NARS2, NBN, NBPF1, NBPF4, NCAM2, NCR3, NDOR1, NDUFA10, NDUFS7, NECAB1, NELFA, NELFCD, NEO1, NEU4, NFATC1, NFE2L2, NICOL1, NLGN1, NME4, NOMO1, NOMO3, NOP16, NPAS2, NPEPPS, NPHP1, NPIPA1, NPR1, NPRL3, NRARP, NRBP2, NRP1, NSD1, NSD2, NSMF, NT5C3A, NT5M, NTN3, NTRK1, NUCKS1, NUMA1, NUMB, NUP88, NXN, OAZ3, OC90, OLFM1, OPLAH, OR10AC1, OR2C1, OR2F2, OTOP1, OTUD7A, OVOL3, P2RX2, P3H2, PACS1, PAK1, PAK6, PAQR4, PARP12, PASK, PBDC1, PCBP3, PCCA, PCGF3, PCNT, PCNX3, PCSK6, PCTP, PCYT1A, PDCD1, PDE2A, PDE6B, PDIA2, PDPK1, PDXK, PEAR1, PER2, PFAS, PFKL, PFKM, PGAP6, PGS1, PHAX, PHLPP1, PHYH, PI4KA, PIEZO1, PIGG, PIGQ, PIK3R1, PINX1, PKD1L1, PKIG, PKMYT1, PKNOX1, PLA2G12A, PLA2G4E, PLCG2, PLD6, PLEC, PLGLB2, PLPP3, PNOC, PNPLA7, POFUT2, POLA2, POLN, POLR2D, POLR2I, POLR3F, POU5F1, PPIL2, PRDM11, PRELID1, PRKAR1B, PRR5L, PRRC2A, PRSS1, PSCA, PSD3, PSEN1, PSMG4, PSTPIP1, PSTPIP2, PTPDC1, PTPN9, PUF60, PUS1, R3HDM4, R3HDML, RAB10, RAB11FIP3, RAB25, RAB40C, RAB7A, RABL6, RACK1, RAET1G, RAG1, RASGEF1C, RASSF7, RBM38, RCOR1, REC114, RELA, RGL4, RGS11, RGS12, RHPN1, RHPN2, RIIAD1, RNASEH2C, RNF121, RNF130, RNF168, RNF208, RNF224, RNPS1, RORC, RP9, RPH3AL, RPN1, RPP25, RPS13, RPS3A, RRAS2, RRN3, RUBCN, RUFY1, RUNX2, RUVBL1, S100A2, S100B, SAMD8, SBDS, SCAMP5, SCP2, SCRIB, SEC24B, SEC61A1, SELENOS, SEMA7A, SERHL2, SETD7, SF3B2, SGTB, SH3BP2, SHISAL2A, SIGLEC15, SIRPB1, SLBP, SLC19A1, SLC22A11, SLC22A23, SLC25A4, SLC25A51, SLC26A9, SLC30A3, SLC34A3, SLC3A1, SLC41A1, SLC41A2, SLC44A4, SLC51A, SLC5A6, SLC60A1, SLC6A19, SLC71A2, SLC7A11, SLC7A5, SLIT3, SLK, SLURP1, SLX9, SNED1, SNRPA1, SNX25, SNX32, SOX7, SPAG17, SPAG4, SPATA31F1, SPDYC, SPDYE1, SPECC1L, SPG7, SPINT3, SPIRE1, SPON1, SPTBN2, SQSTM1, SRGAP1, SRGAP2, SSPN, ST8SIA3, STAMBP, STK17A, STK25, STRA6, STRADB, STX18, SUGT1, SUN1, SVIL, SYN3, SYVN1, TACC3, TAF4, TAFA5, TARS3, TAS2R40, TAS2R60, TBC1D24, TBC1D3, TBC1D31, TBC1D9B, TBCB, TBKBP1, TCERG1L, TCF3, TCP11, TDRD12, TDRD9, TEDC2, TFAM, TFDP2, TGFBR1, THADA, THAP4, THBS1, THOC1, TICAM2, TIMM22, TK1, TLK2, TM9SF2, TMC5, TMC6, TMED7, TMED7-TICAM2, TMEM100, TMEM128, TMEM129, TMEM191C, TMEM203, TMEM210, TMEM214, TMEM64, TMEM65, TMTC4, TNF, TNFAIP2, TNFRSF12A, TNIP2, TNK1, TNS3, TOP1MT, TOP6BL, TPRN, TRAF6, TRMT61A, TRPM1, TRPM2, TSLIG2, TSNARE1, TSPYL1, TUBB2B, TUBB4B, TUBGCP3, TUFT1, TXNDC2, TYW1, UAP1L1, UBALD2, UBL7, UBR1, UBXN7, UFSP2, UIMC1, ULK1, UNKL, UQCC4, USP17L1, VAPB, VDAC2, VGLL4, VN1R5, VPS41, VPS4B, VSX2, WAC, WDFY3, WDR17, WDR24, WDR35, WNT3, WNT8A, WNT9B, WWP1, XKR5, XKR6, XPOT, ZBTB49, ZC3H15, ZC3H18, ZC3H3, ZC3H7A, ZCCHC10, ZCCHC14, ZCCHC2, ZFAT, ZFP41, ZIC2, ZIC5, ZNF141, ZNF205, ZNF438, ZNF569, ZNF570, ZNF596, ZNF623, ZNF707, ZNF718, ZNF721, ZNF732

Column: 41467_2019_10248_MOESM4_ESM.xlsx-Supplementary_Data_1-genes_assigned_to_exonicHAR
Caption: Supplementary Data 1
Genes (79): ADAMTS17, ADCYAP1, ANKS1A, ANTXR2, AP5Z1, ASAP3, ASPG, ATP13A3, BPIFC, C11orf87, C1orf35, CDC27, CLDN12, COL15A1, COLQ, DOC2B, DPH6, EFNA5, FGF13, FGF14, FREM2, GLCCI1, HLA-C, HOXD9, INO80D, IQGAP1, ITGB4, ITPR1, IZUMO3, LMAN1, LPAR6, LRP8, MDGA2, NEDD4, NEUROG2, NFE2L2, NRXN1, ODF1, OR2H2, OTOP3, PACRG, PAX8, PHF20L1, PKD1L2, PKM, PLCL2, PPP2CB, PRIM2, PRMT8, RABEP1, RAPGEF3, RBM46, RCOR1, RGS17, RNF145, RNH1, SAXO5, SCRT2, SGCZ, SHISA6, SLC35F5, SLC5A3, SMAD1, SMG6, SPRY1, SPRY4, THSD7B, TLL2, TM9SF4, TOP2B, TRPS1, TRPV3, UNCX, USP46, WDR75, WNK1, YTHDF3, ZEB2, ZNF516

Column: 41467_2019_10248_MOESM4_ESM.xlsx-Supplementary_Data_1-Doan_et_al
Caption: Supplementary Data 1
Genes (285): ACTN1, ADAMTS1, AFAP1L1, AHRR, ARF6, ARHGAP21, ARHGEF12, ARHGEF7, ARSA, ASAH1, ATP11B, ATXN7, BACH2, BMP2, BNC2, BRD7, BTBD7, BTG1, CABLES1, CADM2, CAPSL, CCDC80, CCDC85C, CCT2, CDH11, CDH3, CDH5, CDKN2C, CEBPD, CEP43, CEP55, CFDP1, CHKB, CHMP2B, CHST7, CIAO2A, CITED2, CLDN12, CMC1, CMIP, CMTM4, CNTN6, COMMD9, CORO2B, COX7C, CPEB2, CPNE7, CREB5, CREBBP, CRIM1, CTPS2, CUX1, CYP1B1, DAZAP2, DCSTAMP, DES, DLC1, DMAP1, DNMT3B, DOK5, DSEL, E2F6, ECT2, EFNA5, EFNB2, EFR3B, EIF2AK4, EIF4G1, ELFN2, ERRFI1, ESRRG, ETV5, EVL, EXT1, F10, FAIM, FAM107B, FANCF, FARP1, FBXL17, FBXO11, FBXO9, FOXC1, FOXP1, FRK, FRMD4A, FRMPD1, FZD1, FZD8, GALNT10, GALNT14, GALNTL6, GASK1B, GBE1, GDNF, GJA1, GK5, GLCCI1, GLI3, GLIS3, GMDS, GPR176, GRAMD2A, GRIPAP1, HAT1, HERC1, HIBADH, HIF1A, HIVEP2, HOXA11, HOXC11, HS3ST1, HSDL1, ID2, IFT57, IGFBP5, INO80D, INPP5B, INSYN2B, INTS10, ITGA11, ITGAV, JAG1, KCTD12, KIAA1217, KIAA1755, KIF3B, KLF4, KLHL29, KPNA2, LDLRAD3, LHFPL1, LIFR, LIMS1, LMO4, LPIN3, LRP4, LRPPRC, LY86, LYPLAL1, MAP3K1, MAP4K3, MASP1, MDGA1, MED13L, MEF2C, MEIS1, MEOX2, MESD, MGMT, MGST1, MLKL, MLLT3, MLN, MPPED2, MRPS30, MTRF1L, MYC, NCEH1, NCK2, NDUFB2, NDUFS4, NEDD4L, NEU3, NFIA, NFIB, NGRN, NR2F2, NRIP1, NTM, OLIG3, OSGEPL1, OSR2, PACSIN2, PALS1, PARD3, PARP8, PCDH18, PEX2, PID1, PLAGL1, PLCB1, PLCB4, PLCG1, PLPP3, POU3F3, PPCDC, PPP2CB, PPP2R1B, PPP2R5A, PRDM1, PRDX6, PRKD1, PRMT6, PRPS1, PRR16, PTGR3, RAB11FIP2, RASL11B, RBPJ, RFX3, RHOB, RIF1, RMDN2, RNF220, ROBO1, RPAP3, RPL36AL, RSU1, S1PR1, SAMD5, SAP18, SASH1, SAXO6, SCAF8, SDC4, SEC11C, SERP2, SFMBT2, SLC22A15, SLC35B1, SLC36A4, SLF1, SMAD7, SNX1, SOAT1, SOBP, SOCS2, SOS2, SOX4, SOX5, SOX6, SPATA6, SPRED1, SPRY1, SRPK2, SRXN1, STAG1, STK24, STX16, STXBP3, TBX3, TDRD3, TENT4B, TGFB2, THBS1, TLCD5, TM9SF3, TMEM192, TNR, TOB1, TRIM2, TRIM24, TRPS1, TSLIG3B, TSPAN5, TSPAN9, TUBE1, UBE2E1, UBE2E3, UNCX, USP13, USP28, VEGFC, VEZF1, VPS41, WARS2, WFDC1, XPOT, ZDHHC7, ZFAND1, ZFHX3, ZIC3, ZMIZ1, ZMYND11, ZNF217, ZNF354C, ZNF367, ZNF397, ZNF503, ZNF518A, ZNF608, ZNF703, ZNF710, ZNRF1
